Source: Rummagene, which extracts columns of genes from supplementary tables. Genes are given as human symbols even where the study used another organism, and not in the table's order.

Genes (24): ACSL1 BACH2 BHLHE41 CD44 CD8A CNR1 CXCR4 GBP1 GBP2 HOXA5 ICAM1 INHBB IRF1 IRF9 KIF21B MAFK MX1 NEGR1 PGM2L1 PPARGC1A PTHLH RAB6B REEP1 TRIM3
Column: ott-9-191.nxml--Up_co-regulated
Caption: =25, MAFK (degree =13), intercellular adhesion molecule-1 (ICAM1; degree =7), and IRF9 (degree =7; **Table 4**)  The degree of top 25 genes in the PPI network of the co-regulated genesSymbolFOXA1ACSL4ATP2B2CATSLC4A4CDX2RHOCMSMO1CLDN2HMGCS2FDFT1DHCR7MVDCA2AKR1B10CCNB1CCNFCYP39A1ENTPD5PLAUSORDCDKN2CNT5ETM7SF2

Genes (24): ACSL4 AKR1B10 ATP2B2 CA2 CAT CCNB1 CCNF CDKN2C CDX2 CLDN2 CYP39A1 DHCR7 ENTPD5 FDFT1 FOXA1 HMGCS2 MSMO1 MVD NT5E PLAU RHOC SLC4A4 SORD TM7SF2
Column: ott-9-191.nxml--Unnamed_2

Paper: PMC4712971
